Source: Rummagene, which extracts columns of genes from supplementary tables. Genes are given as human symbols even where the study used another organism, and not in the table's order.

Genes (20): AKT1, CASP3, FGF2, NOX4, SERPINE1, ACE, PPARG, MMP9, TNF, NOS3, HIF1A, MMP2, IL6, MTOR, PLG, ALB, HMOX1, AGTR1, PTGS2, TGFB1
Column: fphar-13-1025104.nxml--Name
Caption: targets. The key targets were NOS3, ACE, AKT1, TNF, ALB, PPARG, PTGS2, and CASP3 (**Table 4**)  Top 20 key targetsNOS3ACEAKT1TNFALBIL6PPARGPTGS2CASP3MMP9HIF1AMMP2TGFB1SERPINE1HMOX1AGTR1FGF2PLGMTORNOX4

Paper: PMC9755740
